Paper: PMC11512646
Source: Rummagene, which extracts columns of genes from supplementary tables. Genes are given as human symbols even where the study used another organism, and not in the table's order.

Column: IJG2024-6594426.nxml-Table_1-Gene
Genes (6): FTH1 LONP1 ULK2 AKR1C1 HSF1 EIF2S1

Column: 6594426.f1.xls-corSig-Table_S1_Genes_significantly_associated_with_EIF2S1_expression
Genes (50): MRPL1 GTPBP8 CPSF2 MRPL39 UTP3 NOL7 KARS1 ARL14EP EIF3M GON7 RDH11 MRPL3 DNAAF2 TIMM9 LYSET XRCC4 ERH VCF2 SSBP1 GSPT1 ABCE1 PSMG1 WDR89 NIFK BRIX1 MRPL47 MRPS35 NAA15 HSPA4 SOCS4 METAP2 TRMT10C TRMT5 RTRAF PPID PPP2R3C VRK1 IPO7 PDCD2 MED6 SNW1 ADO EIF3J PPP2R5E EXOC5 SETD3 BAG5 PAIP1 RARS1 SLIRP
